Gene lists read by software from the paper's tables and supplementary files (Rummagene). Names were converted to human gene symbols, whatever the organism studied; row order is not kept.

Genes (28): ADAR, CSE1L, CTTN, DDX60L, GSTP1, HOOK1, KIF1C, LGALS3, LSM1, MACROH2A1, MAP1B, MBNL2, MBNL3, MRPL24, MRPS23, MTDH, MYEF2, NHP2, NSF, PABPC4L, PTPN1, QKI, RBMS1, RRS1, STAU2, UTP18, YBX2, ZFP36L1
Column: 41598_2021_4664_MOESM3_ESM.xlsx-RBPs_only_lumB-ERH
Caption: Supplementary Information 3

Genes (22): ALDH18A1, ASCC3, CKAP4, EBP, HNRNPAB, HSPD1, LASP1, MRPL27, NUFIP2, PPIF, PRDX1, RADX, RAVER2, RPL10A, RPL17, RPL22, RPL26, RPS23, RPS3A, RPS4X, SBDS, SPATS2
Column: 41598_2021_4664_MOESM3_ESM.xlsx-RBPs_only_HER2-RPL19
Caption: Supplementary Information 3

Genes (61): ALDH6A1, ARPC1B, BTF3, BYSL, CALR, CCT6A, CORO1A, CPEB2, CPEB3, DEK, DKC1, DNAJC2, DRC9, EIF3C, EIF4B, ENO1, EPRS1, FASN, FSCN1, GNL3L, GPR161, GTPBP4, HDAC2, HDGF, HEATR1, HERC5, HLA-A, IGF2BP3, ILF2, KHDRBS3, LARP4B, LIMA1, LSM2, MAGOHB, MRPL15, MRPS12, MTPAP, NDRG1, NOP16, NOP2, NPM3, NSA2, PARP12, PDIA4, PTDSS1, PUS7, R3HDM1, RBM38, RPS14, RPUSD3, RRP1, SERPINH1, SNRPA1, SNRPD1, SNRPG, TAGLN2, UCHL5, URB2, XPO5, YARS1, ZNF385A
Column: 41598_2021_4664_MOESM3_ESM.xlsx-RBPs_only_basal-MAGOH
Caption: Supplementary Information 3

Genes (2296): A1BG, A4GALT, AADAT, ABCA1, ABCB8, ABCB9, ABCC3, ABCC5, ABCC6, ABCC9, ABCD1, ABCD4, ABHD1, ABHD11, ABHD12, ABHD12B, ABHD14A, ABHD14B, ABHD2, ABHD3, ABHD6, ABLIM2, ABO, ABTB1, ACADS, ACADVL, ACBD4, ACOT1, ACOT2, ACOT4, ACOT7, ACSF2, ACSL1, ACSM1, ACSS2, ACSS3, ACTA1, ACTL6A, ACTN3, ACTR3, ACTR3B, ACVR1C, ACVRL1, ACY3, ACYP2, ADAM15, ADAMTS10, ADAMTS4, ADAMTS9, ADAMTSL1, ADAMTSL5, ADCY1, ADCYAP1, ADGRA2, ADGRA3, ADGRB1, ADGRB2, ADIPOR1, ADM, ADM2, ADORA1, ADORA2A, ADORA2B, ADRA1B, ADRA2C, ADSS1, AGMAT, AGPAT2, AGRP, AGTR1, AHRR, AIF1L, AIFM3, AK3, AKAP19, AKR1E2, AKR7A3, AKR7L, AKT1, ALDH1A3, ALDH2, ALDH3A1, ALDH3A2, ALDH4A1, ALG1, ALG3, ALKAL2, ALOX15B, AMACR, AMDHD1, AMH, AMIGO1, AMT, AMZ1, ANAPC11, ANG, ANGPTL4, ANK1, ANKMY2, ANKRD13B, ANKRD23, ANKRD29, ANKRD53, ANKS6, ANO1, ANO2, ANP32E, ANTKMT, ANTXR2, ANXA3, ANXA6, ANXA8, AOC3, AP1S3, APBB1, APBB1IP, APBB2, APBB3, APLP1, APOA1, APOA2, APOBEC3A, APOC3, APPL2, AQP1, AQP5, AQP7, AR, ARB2A, ARHGAP11A, ARHGAP22, ARHGAP24, ARHGEF4, ARID5A, ARK2C, ARL6IP1, ARMC9, ARPC5L, ARRB1, ARRDC1, ARRDC2, ARSI, ARSL, ARTN, ASAH1, ASB1, ASB13, ASB16, ASCL2, ASF1B, ASIP, ASNS, ASPHD1, ASPNAT, ASRGL1, ATAD3A, ATOH8, ATOX1, ATP13A2, ATP6AP1, ATP6V0B, ATP6V1B1, ATP6V1C2, ATRNL1, AUH, AURKA, AURKB, AVPI1, AXIN2, AZU1, B3GALNT1, B3GALT5, B3GNT3, B3GNT8, B4GALNT1, B4GALNT2, BAALC, BAIAP2L2, BAMBI, BANK1, BARD1, BARX1, BARX2, BATF2, BAZ1A, BBC3, BCAM, BCL11A, BCL2L10, BCL2L12, BDKRB1, BDKRB2, BEGAIN, BEND5, BEST1, BEX1, BEX2, BHLHE22, BHMT2, BICD1, BIK, BIN1, BIN3, BIRC5, BMAL2, BMERB1, BMP4, BMP6, BMP7, BMP8A, BNIP3L, BOC, BOK, BOLA1, BOLA2, BRF2, BRME1, BRSK1, BST1, BTD, BTNL9, BUB3, C14orf180, C15orf62, C16orf86, C16orf89, C17orf107, C17orf58, C19orf12, C19orf33, C1QL1, C1QTNF1, C1QTNF6, C1RL, C1orf226, C21orf58, C22orf39, C2CD4B, C2CD4D, C3orf18, C6orf141, C6orf15, C6orf52, C8orf76, CA11, CA4, CA9, CABCOCO1, CABLES1, CACNA1H, CACNA2D1, CACNA2D4, CACNB2, CACNB3, CACNG6, CALB2, CALHM6, CALML5, CALY, CAMK1, CAMK1D, CAMK2B, CAMK2N2, CAND2, CAP2, CAPG, CAPN12, CAPS, CARD19, CARTPT, CASTOR2, CAV2, CAVIN3, CBLC, CBLN2, CBS, CBX2, CBX3, CBX4, CBX7, CCDC102A, CCDC107, CCDC159, CCDC160, CCDC24, CCDC28B, CCDC3, CCDC40, CCDC50, CCDC74A, CCDC74B, CCDC78, CCDC88C, CCL5, CCN1, CCN5, CCND1, CCNE1, CCNG1, CCNL1, CCNO, CCNP, CCT5, CD14, CD164L2, CD177, CD19, CD1E, CD209, CD24, CD248, CD300LG, CD6, CD7, CD72, CD82, CD8B, CD99L2, CDC123, CDC14A, CDC14B, CDC20, CDC25B, CDC42EP1, CDC42EP2, CDC42EP5, CDCA4, CDCA5, CDCP1, CDH23, CDH24, CDH5, CDK1, CDK16, CDK2AP1, CDK2AP2, CDK5, CDK6, CDKN1C, CDKN2C, CDKN2D, CDKN3, CDO1, CEBPA, CEBPD, CECR2, CEL, CELA2A, CELF6, CENPA, CENPH, CENPM, CENPN, CEP120, CEP15, CEP55, CERCAM, CERKL, CERT1, CFAP119, CFAP184, CFAP20DC, CFAP90, CFD, CFL2, CGREF1, CHAC1, CHAD, CHEK1, CHEK2, CHI3L2, CHML, CHODL, CHPF, CHPT1, CHRD, CHRDL1, CHRDL2, CHRNA5, CHRNB2, CHST1, CHST11, CHST6, CHST7, CHST8, CHTF18, CIB1, CIB2, CIB3, CIDEA, CIMIP2B, CISD3, CITED1, CITED2, CITED4, CKMT1A, CKMT1B, CKMT2, CKS1B, CLCN6, CLDN11, CLDN15, CLDN3, CLDN5, CLDN6, CLDN9, CLDND2, CLEC10A, CLEC11A, CLEC14A, CLEC3B, CLIC3, CLIP3, CLK1, CLYBL, CMA1, CMPK2, CMTM7, CNIH2, CNIH3, CNR1, CNRIP1, CNTFR, COCH, COL11A2, COL13A1, COL23A1, COL8A2, COMMD3, COMMD5, COMP, COMTD1, COPZ2, COQ10A, CORO6, COTL1, COX6A1, COX6A2, COX6C, COX7A1, COXFA4L3, CPE, CPLX1, CPNE7, CPXM2, CPZ, CRABP1, CRADD, CRAT, CRB3, CREB3L1, CRIM1, CRIP1, CRLF1, CROT, CRTAC1, CRTAP, CRY2, CRYL1, CRYM, CSAD, CSF1, CSF2, CSPG5, CSRP2, CST3, CST6, CTAG1B, CTDSP1, CTF1, CTHRC1, CTNNAL1, CTSD, CTSF, CTSG, CTXN1, CUTC, CWH43, CX3CL1, CXADR, CXCL1, CXCL12, CXCL14, CXCL2, CXCR3, CYB561, CYB5A, CYB5R2, CYB5R3, CYC1, CYGB, CYP11A1, CYP1B1, CYP21A2, CYP26A1, CYP2A6, CYP2A7, CYP4F8, CYP4V2, CYP7B1, CYRIB, CYS1, CYTL1, CYYR1, DACH1, DAPK2, DBNDD1, DBNDD2, DCAKD, DCBLD1, DCLK1, DCLK2, DCTPP1, DCUN1D5, DDC, DDIT4L, DENND1B, DERL1, DERL3, DES, DGAT2, DHRS11, DHRS12, DHRS13, DHRS2, DHRS3, DIO1, DIO3, DIPK2A, DIRAS1, DIXDC1, DKK1, DKK3, DLG3, DLGAP1, DLK2, DLX2, DLX3, DLX4, DMD, DMKN, DMRT3, DNAAF19, DNAAF8, DNAH14, DNAJA4, DNAJB11, DNASE1L2, DNMT3A, DOC2A, DOK3, DOK5, DOK7, DONSON, DORIP1, DPEP1, DPY30, DPYSL4, DPYSL5, DRC10, DRC12, DSCC1, DTWD1, DTX2, DTX4, DUSP1, DUSP15, DUSP2, DUSP22, DUSP29, DUSP5, DUSP6, DYNC1I1, DYNC2I2, DYNLRB2, DYNLT2B, DYRK3, E2F1, E2F5, EBF1, EBF4, ECE1, ECE2, ECEL1, ECHDC1, ECHDC2, ECHDC3, ECRG4, EDA, EDARADD, EDN2, EDN3, EEF1A2, EFCAB6, EFEMP2, EFNA3, EFNA4, EGFL6, EGFL7, EGFL8, EGFR, EGR2, EGR3, EHD2, EHF, EID3, EIF4E3, EIF4EBP1, ELAC1, ELANE, ELL3, ELN, ELOC, EME2, EMID1, EMX1, EMX2, EN1, ENHO, ENO3, ENTPD5, ENTPD8, ENTREP3, EOMES, EPB41L4B, EPCAM, EPDR1, EPHA10, EPHB2, EPHX1, EPHX2, EPHX3, EPHX4, EPN3, EPO, EPOR, EPS8L1, ERBB2, ERGIC1, ERMP1, ERN1, ERO1A, ERRFI1, ESAM, ESM1, ESPN, ESR1, ETFB, ETNK2, ETS1, ETV7, EVL, EXOSC4, EYA2, EZH2, F10, F12, F2R, F3, FA2H, FAAH, FABP5, FADD, FADS1, FADS3, FAH, FAM107A, FAM110A, FAM117A, FAM13C, FAM149A, FAM162B, FAM171A2, FAM174A, FAM178B, FAM20C, FAM24B, FAM3D, FAM43A, FAM47E, FAM89A, FAM90A1, FAM91A1, FANCA, FANK1, FBLN1, FBLN5, FBLN7, FBP1, FBXL16, FBXL17, FBXL19, FBXL20, FBXL22, FBXL5, FBXL6, FBXO15, FBXO17, FBXO2, FBXO31, FBXO32, FBXO41, FBXO45, FBXW7, FCER2, FCGRT, FCMR, FCN1, FCN3, FCRLB, FDXR, FERMT2, FEZ1, FFAR2, FGF16, FGF2, FGF20, FGFBP1, FGFBP2, FGFR1, FGFR2, FGFR4, FHIT, FHL1, FIBCD1, FITM1, FKBP10, FKBP1B, FKBPL, FLAD1, FLT3LG, FMNL2, FMO5, FNDC4, FNDC5, FOLH1, FOS, FOSB, FOSL1, FOXA1, FOXA3, FOXI1, FOXJ1, FOXK2, FOXN3, FOXO1, FOXP1, FOXP3, FOXP4, FOXQ1, FOXRED2, FOXS1, FRAT1, FRMD3, FSD1L, FST, FSTL3, FTMT, FUT2, FUT3, FUT6, FUT8, FXYD1, FXYD3, FXYD6, FXYD7, FYCO1, FYN, FZD2, FZD8, FZD9, G6PD, GABARAPL1, GABBR1, GABBR2, GABRD, GADD45G, GAL3ST2, GALE, GALNS, GALNT10, GALNT12, GALNT14, GALT, GAMT, GAPDH, GARIN5A, GAS1, GAS2L3, GAS6, GAS7, GASK1A, GATA2, GATA5, GATA6, GATM, GCAT, GCH1, GCOM1, GDF10, GDF15, GDPD1, GDPD3, GFOD1, GFRA3, GFUS, GGH, GGT1, GGT7, GGTLC2, GHDC, GINS4, GJA4, GJB3, GJB6, GJC1, GJC2, GJD3, GK, GLDC, GLI3, GLIPR1L1, GLIPR2, GLRB, GLRX2, GLT8D2, GLYCTK, GMDS, GNA14, GNAI1, GNAL, GNAO1, GNAS, GNAZ, GNB4, GNG2, GNG4, GNMT, GOLGA6L10, GPC2, GPHA2, GPI, GPIHBP1, GPM6B, GPR137B, GPR143, GPR146, GPR160, GPR162, GPR3, GPR31, GPR75, GPRC5B, GPRC5C, GPRIN2, GPSM2, GPT, GPX3, GPX4, GRAMD2B, GRAPL, GRB14, GRB7, GREB1, GREM1, GRIA3, GRIN2D, GRINA, GRK3, GRP, GRTP1, GSC, GSDME, GSN, GSR, GSTM3, GTF2IRD2, GTF2IRD2B, GTSF1, GUCY1A1, GUCY1A2, GULP1, GYG2, GYPC, GZMB, H2AC12, H2AC14, H2AC15, H2AC16, H2AC17, H2AC20, H2AC21, H2AC25, H2AC6, H2AC7, H2AJ, H2AX, H2AZ1, H2BC13, H2BC15, H2BC17, H2BC5, H3C13, H3C14, H3C4, H4C11, H4C16, HAAO, HACD1, HAGHL, HAND2, HAPLN1, HAPLN3, HAS3, HBA1, HBA2, HBEGF, HBQ1, HDAC11, HEPN1, HES2, HES4, HES6, HEY2, HFE, HHEX, HIC1, HLA-B, HLA-C, HLA-DQB1, HLA-DRB1, HLA-F, HLA-G, HMGCLL1, HOMER3, HOOK2, HOPX, HOXA10, HOXA4, HOXA5, HOXA6, HOXA9, HOXB1, HOXB2, HOXB3, HOXB5, HOXB9, HOXC10, HOXC11, HOXC13, HOXC4, HOXC5, HOXD10, HOXD4, HOXD8, HOXD9, HPCAL1, HPDL, HPN, HPSE, HRCT1, HS3ST2, HS3ST3A1, HS6ST2, HSD17B1, HSD17B6, HSD17B8, HSF2BP, HSF4, HSPB2, HSPB6, HSPB7, HSPB8, HSPB9, HTATIP2, HTRA1, HYAL1, HYAL3, HYI, HYLS1, HYOU1, ICAM1, ICAM2, ID1, ID4, IER2, IER3, IER5L, IFFO2, IFI27, IFI30, IFI6, IFIH1, IFITM2, IGDCC4, IGF2, IGFALS, IGFBP4, IGFBP6, IGLL1, IGSF21, IGSF9, IL11RA, IL12RB1, IL12RB2, IL17D, IL1R1, IL20RA, IL27RA, IL2RG, IL32, IL34, IL3RA, IL4I1, IL6R, ILDR1, IMMP2L, IMPA2, INAVA, INHA, INPP1, INPP5J, INSM1, INSYN1, IRAK1, IRAK3, IRF7, IRF9, IRX1, IRX2, IRX4, IRX5, ISCU, ISG15, ISG20, ISLR2, ITGA9, ITGB1BP1, ITGB3, ITGB7, ITGBL1, ITM2B, ITM2C, ITPKA, IVD, JAG2, JAKMIP1, JAM2, JDP2, JHY, JMJD4, JPH2, JPT1, JUNB, JUND, KANK3, KANK4, KAT2B, KAZALD1, KCNC2, KCNC4, KCNF1, KCNG1, KCNH1, KCNH2, KCNIP2, KCNJ12, KCNJ2, KCNK1, KCNK15, KCNK17, KCNK3, KCNMA1, KCNN4, KCNQ5, KCNS3, KCTD14, KCTD5, KDELR3, KDM4B, KIF12, KIF22, KIFC3, KISS1, KISS1R, KLC2, KLC3, KLF15, KLF2, KLF6, KLF9, KLHDC1, KLHDC7B, KLHDC8B, KLHDC9, KLHL2, KLHL21, KLHL31, KLHL35, KLK10, KLK12, KLK14, KLK3, KLK4, KLK5, KLK6, KLK7, KLK8, KLRG2, KPLCE, KREMEN1, KREMEN2, KRT1, KRT13, KRT14, KRT15, KRT16, KRT17, KRT19, KRT5, KRT6A, KRT6B, KRT6C, KRT79, KRT8, KRT81, KRT83, KRT86, KRTAP17-1, KRTAP5-1, KRTCAP3, LAD1, LAG3, LAGE3, LAMA4, LAPTM4B, LARGE2, LARP6, LAYN, LBH, LCAT, LCE2B, LCE3D, LCK, LCN2, LDB3, LDHD, LDLRAD2, LEF1, LEFTY2, LETM2, LFNG, LGALS12, LGALS7, LGALS7B, LGALS9C, LGI4, LGR4, LHFPL6, LHX6, LIMCH1, LIMD2, LIME1, LIMS2, LINGO1, LIPG, LLGL2, LMNB1, LMO2, LMO4, LMTK3, LMX1B, LONRF1, LOXL1, LPAR1, LPAR2, LPAR3, LPCAT4, LRFN4, LRIG1, LRMDA, LRP8, LRRC10B, LRRC14B, LRRC24, LRRC26, LRRC32, LRRC34, LRRC45, LRRN4CL, LSM7, LSR, LTB, LTBP3, LTC4S, LY6E, LY6K, LYPD1, LYPD2, LYPD5, LYPD6B, LYPLA1, LYSMD4, LZTS1, MAB21L4, MACIR, MAF, MAFF, MAG, MAGEA12, MAGEA2, MAGEA3, MAGEA4, MAGEA6, MAGED2, MAGI2, MAGIX, MAL, MAL2, MALL, MAN2C1, MANEAL, MAP2K5, MAP2K6, MAP3K8, MAP4K1, MAP6D1, MAPK11, MAPK13, MAPK15, MAPK4, MAPKAPK2, MARCKSL1, MARCO, MAST4, MATN3, MB, MBOAT7, MBP, MCCC2, MCHR1, MCOLN2, MCRIP2, MCTP2, MDFI, MDFIC, MDK, ME2, ME3, MED30, MEIS2, MEIS3, MELTF, MESP2, MEST, METRN, METTL26, MFAP2, MFGE8, MFNG, MFSD2A, MFSD2B, MGAT3, MGAT5B, MIF, MIXL1, MMD, MME, MMP11, MMP17, MMP23B, MMP25, MMP28, MMP9, MOCS1, MOGS, MORN1, MORN2, MOXD1, MPP2, MPV17L, MPZ, MRAP, MRAP2, MRAS, MRGPRF, MRNIP, MRPL12, MRPL58, MRPS17, MRPS34, MSL1, MSLN, MSRA, MST1R, MSX1, MSX2, MT1E, MT1M, MT3, MTHFD1L, MTSS1, MTUS1, MUC1, MUSTN1, MXD3, MXI1, MXRA7, MYB, MYBL1, MYBL2, MYC, MYCN, MYEOV, MYLIP, MYO10, MYO19, MYOZ1, MYOZ3, N4BP2L1, NAALADL1, NAB1, NAGS, NANS, NAP1L5, NAT14, NAXE, NCALD, NCCRP1, NDUFB9, NECAB3, NECTIN1, NECTIN2, NECTIN3, NEIL1, NEIL3, NEK10, NEK2, NEK3, NEU1, NEURL2, NEURL3, NFASC, NFATC1, NFE2, NFIA, NFIB, NFIL3, NFIX, NFKBID, NFKBIE, NFKBIZ, NGEF, NGFR, NHERF1, NHLRC4, NICN1, NICOL1, NISCH, NKD2, NKX1-2, NKX2-2, NKX3-2, NKX6-1, NMB, NME1-NME2, NME3, NMU, NNAT, NOXO1, NPAS1, NPAS3, NPB, NPBWR1, NPHP3, NPNT, NPR3, NPTX2, NPW, NPY, NR1H3, NR2F1, NR2F6, NR4A1, NR4A2, NRG1, NRIP3, NRK, NRM, NRN1, NRN1L, NRP1, NRSN2, NRTN, NRXN2, NSG1, NT5DC2, NT5E, NTN4, NTNG1, NTRK3, NUDT11, NUDT6, NUDT8, NUF2, NXNL1, NXNL2, NXPH3, NXPH4, OAF, OAS3, OBP2A, OBP2B, OCIAD2, ODAD3, ODF2, OIP5, OLFM1, OLFM2, OLR1, OPN3, OR13J1, ORAI2, ORMDL3, OSBP2, OSBPL1A, OSCAR, OSGIN1, OSM, OSR1, OSR2, OTOS, OTUB2, OTUD1, OVOL1, OXER1, OXT, P2RY2, P2RY6, P4HA2, P4HA3, P4HTM, PACC1, PADI2, PAGE5, PALM, PAQR4, PAQR6, PARD6B, PARD6G, PARP9, PAX6, PAX7, PAX9, PAXX, PBK, PBX1, PCCA, PCDHA1, PCDHA4, PCDHB11, PCDHB12, PCDHB2, PCDHGC3, PCGF2, PCOLCE2, PCP4L1, PCSK1N, PCSK5, PCSK6, PDCD1, PDCD5, PDE10A, PDE4D, PDE5A, PDE6B, PDE9A, PDGFA, PDIA6, PDK3, PDLIM1, PDLIM3, PDLIM4, PDSS1, PDXDC1, PDZRN3, PDZRN4, PEMT, PENK, PER3, PEX11G, PFDN2, PFDN5, PFDN6, PFKFB3, PFKFB4, PFKP, PFN2, PFN4, PGAP1, PGAP3, PGAP6, PGBD5, PGC, PGLYRP2, PGM1, PGM5, PGP, PGPEP1, PGR, PHF20L1, PHF7, PHGR1, PHKG2, PHLDA2, PHLDA3, PHLDB2, PHLPP1, PHOSPHO2, PHYHD1, PIERCE1, PIF1, PIGL, PIGQ, PIGT, PIGU, PIGZ, PIK3R1, PIK3R2, PIMREG, PINK1, PIP4K2C, PITX1, PKD2, PKDCC, PKIB, PKIG, PKMYT1, PLA1A, PLA2G10, PLA2G2D, PLA2G7, PLAAT1, PLAAT3, PLAAT5, PLAC9, PLAGL1, PLAUR, PLCD1, PLEK2, PLEKHA8, PLEKHB1, PLEKHF1, PLEKHF2, PLEKHG4, PLEKHG6, PLIN2, PLIN5, PLK1, PLK3, PLLP, PLPP1, PLPP4, PLPP5, PLPP7, PLPPR3, PLSCR4, PLTP, PMAIP1, PMP22, PNCK, PNKD, PNLDC1, PNMA2, PNMA8A, PNMT, PNPLA2, PNRC1, POC1A, PODN, PODXL, PODXL2, POLD4, POLE2, POLI, POLR2H, POLR3GL, POMC, POPDC1, PPARG, PPDPF, PPFIA1, PPM1J, PPM1L, PPM1M, PPM1N, PPP1CA, PPP1R12B, PPP1R14A, PPP1R14B, PPP1R14C, PPP1R1A, PPP1R1B, PPP2R1B, PPP2R2C, PPP4C, PPP4R4, PRDX4, PRELID3A, PRICKLE4, PRKN, PRODH, PROK1, PRPS2, PRR15, PRR19, PRR7, PRRT1, PRRT2, PRRT3, PRSS21, PRSS22, PRSS23, PRSS27, PRSS33, PRSS41, PRSS8, PRTG, PRUNE2, PSCA, PSENEN, PSMB8, PSMB9, PSMC3IP, PSMD11, PSMD12, PSMD3, PSMG1, PSPH, PSRC1, PTCH1, PTGDS, PTGER2, PTGER3, PTGES, PTH1R, PTH2R, PTHLH, PTK6, PTK7, PTN, PTP4A3, PTPRCAP, PTPRM, PTPRN2, PTPRO, PTS, PTTG1, PTX3, PUSL1, PVR, PXMP4, PYCARD, PYCR1, PYCR3, PYDC1, PYY, QPCT, QPRT, QRFP, R3HDML, RAB11FIP1, RAB11FIP3, RAB11FIP4, RAB26, RAB3A, RAB3D, RAB3IL1, RAB3IP, RAB40B, RAB5IF, RAB6B, RAC3, RAD51, RAI2, RAMP1, RAMP2, RANBP1, RANGRF, RAP1GAP, RAP2C, RARA, RARRES1, RARRES2, RASD1, RASEF, RASGEF1B, RASGRP1, RASGRP2, RASL11A, RASL11B, RASL12, RASSF10, RASSF7, RASSF8, RBBP7, RBM43, RBP1, RBP4, RBPMS2, RCAN1, RDH5, RDM1, REEP1, REEP2, REEP4, REEP5, REEP6, RELB, RELL2, RELT, REM2, REPS2, RERG, RETN, RFC2, RFLNA, RFTN1, RGMA, RGN, RGS11, RHBDD3, RHBDL1, RHBDL2, RHBDL3, RHCE, RHEBL1, RHOB, RHOF, RHOQ, RIBC2, RILP, RIMS3, RIMS4, RIPK2, RIPPLY2, RMND1, RNASE10, RNASEH2A, RND1, RNF150, RNF157, RNF180, RNF212, RNF39, RNF8, RNFT2, RNLS, ROBO3, ROGDI, ROMO1, ROPN1, ROPN1B, ROPN1L, ROR1, RPH3AL, RPL26L1, RPL39L, RPP21, RPS6KA2, RPS6KA5, RPS6KB1, RPS6KB2, RPUSD1, RRAD, RRAS, RRAS2, RSPH1, RSPO1, RSPO4, RTBDN, RTKN, RTKN2, RTN1, RTN4R, RTN4RL2, RUMY1, RUMY2, RUMY4, RUNDC3A, RUNDC3B, RUNX2, RUSC1, RUVBL1, S100A11, S100A14, S100A2, S100A3, SAC3D1, SACK1A, SACK1D, SACK1E, SAMD11, SAP30, SAP30L, SARDH, SATB1, SAV1, SBSN, SCARA3, SCARA5, SCARB1, SCARF1, SCCPDH, SCD5, SCGB3A1, SCGN, SCHIP1, SCN1B, SCN4B, SCNN1A, SCPEP1, SCRN2, SCT, SCUBE1, SDC1, SDC2, SDC3, SDCBP2, SDF2L1, SDK1, SDR16C5, SDS, SEC13, SEC14L2, SEC61A2, SEC61G, SECTM1, SEMA3B, SEMA3D, SEMA6B, SEMA6C, SEMA6D, SEMA7A, SEPHS1, SEPHS2, SEPTIN3, SEPTIN4, SERF2, SERHL2, SERINC2, SERP2, SERPINB5, SERPINE2, SERPINF2, SERPING1, SETBP1, SETD7, SFN, SFRP2, SFT2D2, SFTPB, SFXN1, SGCE, SGK2, SGK3, SGO1, SGO2, SH2B2, SH2D2A, SH2D3C, SH3BGR, SH3BP5, SH3D19, SHC2, SHF, SHISA3, SHISA9, SHMT1, SHROOM1, SHTN1, SIAH2, SIDT2, SIGIRR, SIGLEC10, SIGLEC15, SIGLEC5, SIX2, SIX3, SKI, SKP2, SLAIN1, SLC13A3, SLC16A11, SLC19A1, SLC1A4, SLC22A15, SLC22A17, SLC22A4, SLC22A5, SLC25A19, SLC25A20, SLC25A22, SLC25A27, SLC25A39, SLC25A42, SLC26A1, SLC27A1, SLC27A2, SLC27A3, SLC2A1, SLC2A4, SLC2A6, SLC30A2, SLC33A2, SLC35A2, SLC35B1, SLC35F3, SLC37A2, SLC39A11, SLC39A2, SLC39A4, SLC39A7, SLC43A3, SLC49A3, SLC60A1, SLC66A2, SLC67A1, SLC6A8, SLC6A9, SLC7A10, SLCO3A1, SLCO4A1, SLIT1, SMARCD3, SMOC1, SMOC2, SMOX, SMPD2, SMPD3, SMYD3, SNAI2, SNCA, SNCG, SNED1, SNF8, SNORC, SNRK, SNRNP25, SNURF, SNX21, SNX24, SOCS2, SOD2, SOD3, SORBS3, SOX10, SOX17, SOX18, SOX2, SOX8, SP5, SPACA4, SPAG1, SPAG16, SPAG4, SPART, SPDEF, SPDYC, SPEF1, SPEG, SPHK1, SPIB, SPINT2, SPIRE2, SPNS2, SPOCK2, SPTBN4, SQLE, SRMS, SRP9, SRPK3, SRPX, SRXN1, SSBP2, SSH2, SSPN, SSX2IP, ST3GAL3, ST3GAL4, ST6GAL2, ST6GALNAC6, ST8SIA1, ST8SIA2, ST8SIA6, STAC, STARD10, STARD13, STARD3, STEAP1, STEAP2, STMN1, STMN3, STOM, STOX1, STRA6, STRA8, STRADB, STX11, STX1A, STXBP2, SULT1A1, SULT4A1, SUOX, SUSD3, SUSD4, SUV39H2, SV2B, SVOPL, SYBU, SYCE1L, SYN2, SYNGR2, SYNGR3, SYNGR4, SYT15, SYT17, SYT7, SYT8, TACC3, TACSTD2, TAFA3, TAFA5, TAMALIN, TAPBP, TARBP1, TBC1D7, TBX1, TBX18, TCAP, TCEAL1, TCEAL2, TCEAL3, TCEAL6, TCF3, TCF7, TCF7L1, TCP11L2, TDRKH, TEAD1, TEAD4, TEDC1, TEDC2, TEKT2, TENT5B, TESC, TESMIN, TFF2, TFF3, TGFA, TGFB1I1, THPO, THRA, TIE1, TIGD3, TIGD5, TIMCC, TIMP4, TINAGL1, TK1, TK2, TLCD1, TLCD3B, TLE2, TLE3, TLE6, TLX1, TM4SF5, TM7SF2, TMC4, TMC6, TMCC2, TMCO1, TMED3, TMEFF1, TMEM101, TMEM106C, TMEM121, TMEM132A, TMEM134, TMEM135, TMEM140, TMEM145, TMEM14A, TMEM150C, TMEM158, TMEM163, TMEM190, TMEM200B, TMEM200C, TMEM213, TMEM220, TMEM25, TMEM270, TMEM37, TMEM45B, TMEM52, TMEM54, TMEM79, TMEM80, TMEM88, TMEM91, TMEM97, TMEM98, TMPRSS2, TMPRSS6, TMSB15B, TMTC1, TNFRSF11A, TNFRSF12A, TNFRSF18, TNFRSF1B, TNFRSF4, TNFRSF8, TNFSF11, TNFSF12, TNNC1, TNNC2, TNNI1, TNNI3, TNNT1, TNNT3, TNXB, TOM1L1, TOM1L2, TOMM40, TOMM5, TOP1MT, TOP6BL, TOR2A, TPD52, TPI1, TPM2, TPPP3, TPRN, TPSAB1, TPSB2, TPSD1, TPSG1, TRAF4, TRH, TRIB3, TRIM11, TRIM17, TRIM2, TRIM29, TRIM3, TRIM36, TRIM46, TRIM47, TRIM58, TRIP10, TRIP13, TRNP1, TROAP, TRPC1, TRPM2, TRPV4, TRPV6, TSC22D3, TSEN54, TSKU, TSPAN10, TSPAN11, TSPAN13, TSPAN2, TSPAN3, TSPAN33, TSPAN4, TSPAN7, TSSK3, TSTD1, TTBK2, TTC12, TTC22, TTC36, TTC39A, TTC8, TTC9B, TTLL12, TTLL3, TTYH1, TUB, TUBA3E, TUBA4A, TUBA8, TUBB2B, TUBB3, TUBB6, TUBG1, TUBG2, TWIST1, TWIST2, TYMP, TYMS, UBE2C, UBE2E3, UBE2L6, UBE2S, UBE2Z, UBQLN4, UCHL1, UCK2, UCN, UCP3, UFSP1, UGDH, UGP2, UGT3A2, UHRF1, ULBP2, UNC5C, UNC5CL, UNC93B1, UPK2, UPK3A, UPP1, USHBP1, USP18, USP2, VAMP2, VASH2, VAV3, VAX2, VCX, VCX3A, VEGFA, VEGFB, VEGFC, VEPH1, VGF, VGLL3, VILL, VIPR1, VIPR2, VKORC1L1, VOPP1, VPS72, VSIG2, VSTM2A, VSTM2L, VXN, WDR86, WDR90, WFDC1, WFIKKN1, WIF1, WLS, WNT10A, WNT11, WNT2, WNT5B, WNT6, WNT7B, WSCD1, WT1, WWTR1, XBP1, XPA, YDJC, YIF1B, ZBED3, ZBP1, ZBTB16, ZDHHC1, ZDHHC23, ZDHHC24, ZFYVE21, ZG16B, ZIC2, ZNF213, ZNF219, ZNF281, ZNF296, ZNF365, ZNF395, ZNF467, ZNF497, ZNF582, ZNF623, ZNF652, ZNF655, ZNF668, ZNF707, ZNF711, ZNF846
Column: 41598_2021_4664_MOESM5_ESM.txt--RNA
Caption: Supplementary Information 5

Genes (240): ACAA2, ACO1, ADAR, ADD3, AFP, ALDH18A1, ALDH6A1, ALDOA, ALDOC, APOBEC3B, APOBEC3C, ARPC1B, ASCC3, ASS1, BASP1, BICC1, BOP1, BST2, BTF3, BYSL, C4BPA, CACYBP, CALR, CAT, CAVIN1, CCDC9B, CCT3, CCT6A, CDKN2A, CELF2, CGN, CHGA, CKAP4, CLTC, COL14A1, CORO1A, CPEB2, CPEB3, CPLX2, CRYAB, CSE1L, CSRP1, CSTB, CTTN, CXXC5, DARS2, DCAF13, DCD, DCN, DDX60L, DEK, DHCR7, DKC1, DMGDH, DNAJC1, DNAJC2, DRC9, DUSP9, EBP, EIF2AK2, EIF3C, EIF3L, EIF4B, ELAVL2, ENO1, EPB41L2, EPRS1, EZR, FADS2, FASN, FEN1, FKBP4, FN1, FSCN1, GNL3L, GP2, GPR161, GSPT2, GSTP1, GTPBP4, H1-2, H1-3, HABP4, HADH, HDAC2, HDGF, HEATR1, HEATR6, HERC5, HMGA1, HMGB2, HNRNPAB, HOOK1, HOXB6, HSPD1, IDH2, IFIT2, IGF2BP2, IGF2BP3, ILF2, JUN, KCTD12, KHDRBS3, KIF1C, KPNA2, KRT18, LAMA2, LARP4B, LASP1, LDHB, LEPR, LIMA1, LRRC59, LSM1, LSM2, MACROH2A1, MAGOH, MAGOHB, MANF, MAP1B, MAP2, MAPT, MAT1A, MAZ, MBNL2, MKI67, MKRN3, MRPL13, MRPL14, MRPL15, MRPL24, MRPS23, MRPS30, MSI1, MSI2, MTDH, MTPAP, MYEF2, NDRG1, NDRG2, NME1, NOP16, NOP2, NOP53, NOVA1, NOVA2, NPM3, NSA2, NSF, NUDT16L1, NUFIP2, NUSAP1, NVL, OASL, OGN, PABPC4L, PAFAH1B3, PAICS, PARP1, PC, PCBP3, PCDH20, PCDHGA9, PDIA4, PEG10, PHGDH, POP1, POP7, PRDX1, PTDSS1, PTPN1, PUS7, QKI, R3HDM1, RADX, RAVER2, RBM20, RBM24, RBM38, RBMS1, RBMS2, RCC2, RIMS1, RPL10A, RPL17, RPL21, RPL22, RPL26, RPL3, RPL5, RPP25, RPS14, RPS23, RPS27A, RPS3A, RPS4X, RPUSD3, RRP1, RRS1, S100A16, SAMD4A, SBDS, SCG3, SERPINH1, SLC16A3, SNRPA1, SNRPB, SNRPD1, SNRPF, SNRPG, SORBS1, SORBS2, SPATS2, SPTBN1, SRPK1, STAU2, STIP1, STRBP, STXBP1, TFRC, TMPO, TNS1, TOP2A, TPX2, TXN, UCHL5, URB2, UTP18, VIM, XIRP1, XPO5, YAP1, YARS1, YBX2, YWHAZ, ZCCHC24, ZFP36, ZFP36L1, ZFP36L2, ZNF385A
Column: 41598_2021_4664_MOESM5_ESM.txt--RBP
Caption: Supplementary Information 5

Paper: PMC8758778
